Paper: PMC10867278
Gene lists read by software from the paper's tables and supplementary files (Rummagene). Names were converted to human gene symbols, whatever the organism studied; row order is not kept.

Column: Table_1.pdf-1-IL-21
Genes (18): CCL13, CCL2, CXCL11, TNF, TNFSF10, IL37, MIF, IL22, TREM1, TSLP, IL27, CCL7, KITLG, LTA, LIF, CXCL9, IL31, TNFRSF1B
